Source: Rummagene, which extracts columns of genes from supplementary tables. Genes are given as human symbols even where the study used another organism, and not in the table's order.

Genes (11): FGFR2, ROR1, EGFR, IGF1R, MST1R, KDR, PTK7, MET, FLT1, CSF1R, FGFR1
Column: v1.xml-Table_2-RTK

Paper: PMC4591179
